Paper: PMC11559064
Source: Rummagene, which extracts columns of genes from supplementary tables. Genes are given as human symbols even where the study used another organism, and not in the table's order.

Column: jcm.00786-24-s0001.docx-2-Abbreviation
Genes (89): KLKB1, IL5, FAS, CCL5, CD40LG, MMP3, IL17A, SAMD9L, SERPINE1, CXCL13, C9, IL6R, CLEC3B, TIMP3, GBP1, LBP, MMP2, CFHR3, VEGFA, APOC1, IL18, MYBPC1, CCL14, C3, CCL18, MBL2, ECM1, CFHR5, C2, MMP12, CCL2, VMP1, SPP1, CCL1, CALCOCO2, CXCL9, ICAM1, CFH, IFIT3, CXCL2, TIMP1, ADA, GDNF, IL9, TNF, KNG1, MMP9, GDF15, C5, SELL, LCN2, CFI, MPO, BDNF, SERPINF1, CD274, IL13, CRP, S100A9, MMP13, IL10, CXCL1, CAMP, HMOX1, TTR, CD14, PLAT, IFITM3, ITIH2, LTA, IL2, CFHR2, IL4, TIMP4, SNX10, MICA, MMP7, SOD3, S100B, IGFBP3, TNFRSF11B, IL7, IL6, C4A, HPX, MMP8, ADAMTS13, HP, CXCL11
